Paper: PMC7670733
Gene lists read by software from the paper's tables and supplementary files (Rummagene). Names were converted to human gene symbols, whatever the organism studied; row order is not kept.

Column: 12909_2020_2366_MOESM1_ESM.docx-2-Variant_Gene
Caption: conducted at GENEWIZ, Inc. (South Plainfield, NJ, USA). Sequencing results are summarized in Table S**2**  Additional file 1: Table S1. Quantitative analysis of DNA of blood and tissue samples using Qubit analyzer. Figure S1. Qualitative analysis of DNA from blood and tissue samples using gel electrophoresis. Table S2. Sample Sequencing Statistics for whole exome sequencing. Table S3. Pathogenic variants reported in genomic reports. Table S4. Overview of clinically relevant markers in pancreatic cancer and liver metastasis highlighting drug response and pathogenic variants
Genes (56): NALCN, IRGM, TBX6, NDUFAF6, PLG, CHST6, PKD1, APOA4, FMO3, MPDZ, FGFR4, RHD, SAA1, CYP4F22, ITGB4, CST3, CRYGB, STOX1, ANO10, MYMK, BRCA1, GATA4, CHRND, PKHD1, SERPINA7, KLKB1, TGFBI, PTPRJ, EPHB2, NIN, NSD1, MPO, MT-ND3, FAM161A, PRDM12, CRH, BRIP1, PRLR, MBL2, MT-ND4, F2, NAGA, HBB, CYP27A1, C1GALT1C1, CHM, WARS2, NFKB1, OTC, PRSS53, ABCD1, MAG, CP, MLH1, BTD, WFS1

Column: 12909_2020_2366_MOESM1_ESM.docx-3-Variant_Gene
Genes (19): NFKB1, BRCA1, KLKB1, BRIP1, MLH1, MPDZ, STOX1, SAA1, CRH, NDUFAF6, NSD1, IRGM, NIN, CHM, CP, GATA4, FAM161A, NALCN, WFS1

Column: 12909_2020_2366_MOESM1_ESM.docx-5-Overlapped_Gene
Genes (14): KIF6, POLR1G, SLC47A2, ERCC1, ABCC4, NAT2, HAS3, MGAM, CBR3, XRCC1, CETP, ADRB2, ITPA, TAS2R38

Column: 12909_2020_2366_MOESM1_ESM.docx-6-Overlapped_Gene
Genes (29): WFS1, COL4A1, STAT1, B9D1, ANK1, SPRY4, SLC36A2, KLKB1, BRCA2, EXT2, PHF8, APOE, MBL2, NF1, ALDH18A1, FBP1, PGM1, AGL, ASPM, BRCA1, TPI1, PMS2, AP2S1, AP3B1, CHD2, MAG, WASHC5, IL4R, LBR
